Paper: PMC6016334
Gene lists read by software from the paper's tables and supplementary files (Rummagene). Names were converted to human gene symbols, whatever the organism studied; row order is not kept.

Column: EJHS2802-0135.nxml--Gene
Caption: Summary of most mutated genes (in ≥5 CML patients) revealing effected pathway and functions in CMLHLA-DRB1rs17878951rs9269951rs11554462c.239C>GHYDINHLA-ACPZNSD1PER3SDHATAS2R43
Genes (11): C8A HLA-DRB5 CA6 APOH UNC93B1 MFGE8 KCNJ12 FUT3 CYP2F1 HLA-DRB1 RHPN2

Column: EJHS2802-0135.nxml--Genes
Caption: Summary of most mutated genes (in ≥5 CML patients) revealing effected pathway and functions in CMLHLA-DRB1rs17878951rs9269951rs11554462c.239C>GHYDINHLA-ACPZNSD1PER3SDHATAS2R43
Genes (8): HLA-DRB1 SDHA HYDIN HLA-A PER3 TAS2R43 CPZ NSD1
